Gene lists read by software from the paper's tables and supplementary files (Rummagene). Names were converted to human gene symbols, whatever the organism studied; row order is not kept.

Genes (53): ADPGK AHR ARID5B ATF2 BRD7 CITED2 ETS1 EYA4 FLI1 FOSL2 FOXA1 FOXG1 FOXJ2 FOXP1 GLIS2 GTF2B HCFC2 HDAC2 HIVEP2 HOMEZ HOXB4 MECOM MED7 MITF MXD1 MYT1L NCOA1 NR1H3 NR4A3 NUFIP2 PAX3 PML PRDM16 RNF141 RNF41 SIM2 SNAI2 SNAPC3 SOX12 SOX30 SOX9 SP3 TBPL1 TBX15 TFDP2 TGIF2 TP53 TSC22D2 WT1 ZFP28 ZHX1 ZNF217 ZXDB
Column: 41420_2025_2517_MOESM1_ESM.docx-0-miR-1

Paper: PMC12095541
